Paper: PMC13621727
Source: Rummagene, which extracts columns of genes from supplementary tables. Genes are given as human symbols even where the study used another organism, and not in the table's order.

Column: v1.xml-Table_1-Unnamed_0
Genes (24): MTCH2, TRIM27, CCDC136, ARHGAP27, MAPT, WDR82, XYLB, PGAP3, AGBL2, ACVR2B, SNRNP40, C3orf62, RBM14-RBM4, ZBTB26, SREBF2, LINC02210-CRHR1, HMG20A, TAOK2, DRC3, KANSL1, CUL3, ADH1C, DRD2, TFAP2B

Column: 13059_2026_4176_MOESM2_ESM.xlsx-S2_Lead_SNPs-Unnamed_5
Genes (787): SLC8A3, CCDC7, TLE4, COL4A3, TRIM11, SS18, FARSB, METTL9, AHNAK, MNT, IL23R, MAU2, SQLE, SLC25A17, SPATA6L, EFCAB13, FERMT3, APOE, CASP4, EEFSEC, PRR14L, FBXO40, ZAP70, TSBP1, HYCC1, NECTIN2, CTF1, RAD51B, ERAP1, SLC38A10, STUM, GIGYF2, UMPS, PPM1K, ERI1, LACC1, KIFBP, TXNRD2, IRF5, CAMK1D, MPP7, KLF6, HOXD10, DSG2, BNIP3L, DCDC1, CNOT2, SEPTIN3, CHRNB4, MSRA, HFE, BTN3A1, TMEM268, PIK3C2G, XYLB, SHOX2, IFT88, XKR6, NFS1, RUNDC3B, SEC11A, CIB4, TSPEAR, SLCO6A1, VRK2, PSORS1C1, SHISA9, SCAF1, KANSL1, ERCC4, ARHGAP40, PCDH9, CPS1, ZBTB37, SACK1E, RNPEPL1, DLG2, RC3H2, TRIM31, NEGR1, SLC12A5, RASIP1, PEX6, CYP2D6, PARP10, TGFBI, FBXW12, RANBP2, FANCA, BCAM, CELF4, ENTPD4, SMG6, ABHD2, FCF1, PRSS35, CST5, ZFP69, SLC25A12, ITIH1, SRBD1, SUSD1, STIP1, WDR7, PRNP, IHO1, PTPRF, CCS, ZNF320, AREL1, ZDHHC5, ADH1B, ARHGAP27, GNAI3, PARD6G, CYLD, TAL1, C1QTNF7, IP6K2, MEF2C, TWF2, ANGPT1, ARHGEF10L, C4orf33, B9D1, MOB3B, PRPF3, AP4M1, MASP1, ALOX15, RNF103-CHMP3, PIPOX, GAB2, KIF21B, MS4A6A, H2BC4, MAIP1, MEIS1, PCNX3, ADAMTSL3, ACKR1, FGD6, TRRAP, ADCY8, PLEKHG1, FAN1, HOXD3, ZHX3, PICALM, ASAP1, TMCO1, TDRD9, LRAT, C9orf72, PPP1R13B, LONRF1, L3MBTL2, SULT1B1, SPRED2, CARD6, CNIH2, PCED1B, IQCK, ZNF577, HLA-DPB1, GNL1, EMX1, TOP1, AFG2A, SPTSSB, ZC3H7B, DGKI, SUSD2, TOMM40, STK4, MAPT, ITIH3, PPP1R3B, LEMD2, NSUN6, COG5, HDAC5, CHCHD6, PUS1, UBAP2, INTS7, STAG3, CEP85L, GSDMB, GIGYF1, CCDC158, DGKQ, PKD1L3, GMDS, RBM6, SLC12A9, SCIMP, RNF135, FAM162A, BCKDK, SAMD9L, CLRN3, ASB1, NDUFAF8, HCN1, SLC39A8, SPPL3, DCAF5, CSDE1, CRKL, RPS6KA4, PKHD1, MGAT4A, GLO1, FBXL17, THOC7, SF3B1, ANKS1A, ZFAND2B, DAG1, CEP131, MPHOSPH9, PTPRB, JAM3, CUEDC2, BRWD1, ZNF232, CCDC192, IQCH, PXK, ZNF638, SCAI, CNTN1, BTN2A2, SPAG16, HERC1, EFCAB10, MAPK8IP1, TRIM33, PRDM14, PBX3, AGBL1, C10orf53, RIT1, ARAP1, CTC1, UST, APBA1, RABGAP1L, BST1, MAN2A2, ZP1, ERRFI1, MDK, EPB41L2, TTC33, ABCA7, CFH, CTSH, PCCB, ZDHHC20, GALNT10, PACS1, PIK3C2A, DDB2, NFAT5, CCRL2, NOAZFP, SPTLC1, PILRA, FURIN, PPP4R3A, HRK, BCO2, CYCS, MICU3, PAX6, SEPTIN14, PPP2R2D, SPEF2, AAK1, CR1, ATG7, GAK, PRR15L, CD2AP, DOCK7, EFCAB8, SARM1, CAMKMT, SCAPER, ELAC2, GID4, TMEM97, FXR1, PRMT3, ACVR1B, MAP4K4, MINDY2, TAF1C, C20orf204, VAC14, HLA-A, REST, FNIP2, NDC1, PAX2, LPIN3, ZDHHC8, PRKRIP1, GRTP1, TUBGCP5, BTN2A1, WNT3, LRP2, POLR1H, ADAMTS8, CD47, AGK, ST3GAL1, PLA2G15, IMMP2L, ZCCHC2, SPPL2C, ATF6, CCDC148, TNIP1, PKD1, CYP17A1, CC2D2A, IL18R1, FBXL18, POFUT3, FAM114A1, PTPN22, PTK2B, CARMIL1, HS6ST3, TRANK1, PLCB4, FAM120A, MAPK14, MAPRE1, VIPAS39, STX1B, DRD2, MYO1H, SEMA3A, UBA7, MCL1, KCTD10, ESR2, TAOK2, NSF, RAPSN, C1orf167, SLC35B4, SLC44A2, ZBBX, PHF20, RFT1, TLR1, MFHAS1, KMT2D, DOP1A, LSM1, NCAN, MADD, ACVR2A, LMAN2L, NT5C2, FUT6, COL5A2, TSNARE1, NUCKS1, DENND1B, CHRNA3, ZNF646, BRF1, LINC02210-CRHR1, CACNA1I, STAU1, MARCHF2, RUNX1T1, GPNMB, SP4, STARD13, SGSM2, SLC9B1, STXBP5L, ATF6B, GATD1, TTLL1, TMEM248, ZSCAN12, OSTN, FADS2, TRHDE, OR52I2, POLG, ARIH1, CPEB1, RNF150, TTC12, FOXO6, RAB1B, STK36, INPP4A, EPB41L4A, BTN3A2, NFATC3, BPNT2, PAFAH1B1, AIG1, JKAMP, MED12L, ABT1, DLST, TAS2R5, MOBP, MUC7, C3orf38, MDGA1, ZNF93, PLEKHM1, HERC2, ASTN2, NPRL3, AGO4, IKZF3, PSMC3, SLCO1A2, PTPN3, UBXN4, LETM2, ADH4, CCDC42, DDN, STK24, CRACDL, CENPM, CENPL, TMEM132D, RPRD2, PAM, NCK2, TMEM200A, IL6R, TMEM219, OARD1, ANKRD27, MMAA, LSP1, USP24, RFESD, FRAS1, PTPN1, TNXB, DIPK1A, TMEM132B, ARL3, OSBPL6, PPP1R16B, PBRM1, NDRG4, NCOA5, NCALD, EFR3A, DPYD, ARMH4, SYNGAP1, PITPNM2, ELL, MED24, ZKSCAN3, CREB5, FOXO3, CIMAP3, LHPP, KDM4C, DGKB, PPARD, CCDC82, ATAD2B, MS4A4A, CLPTM1, CAMTA1, BNIP1, YWHAG, POU1F1, COX4I1, TMEM106B, ATXN3, PPP2R3A, CCDC136, NAB1, SERPINC1, NALCN, MBD4, ZNF407, EFEMP1, TMEM245, CRB1, IGF2BP1, LTBP3, COMMD10, ITGA11, SLC50A1, UBE2L3, EIF4G3, KIAA0319L, CHSY1, ALDH4A1, PCNX4, ENAH, LMO7, TEPSIN, TMEM163, YLPM1, BBS9, ZKSCAN4, RIPK2, SLC17A3, F5, NDUFAF6, GCKR, MSH4, LTN1, PIM3, ATXN7L2, KCNG1, RNF24, SNORC, DMTF1, VPS45, MSI2, HAPSTR1, NAB2, MS4A6E, CR1L, COL4A4, NEU1, OLFM4, HTATIP2, ATXN2, ZSCAN31, RPS6KL1, KCNMA1, NOP9, DHX29, HLA-DMA, RAB8B, DIAPH3, TBK1, NUP160, BRD1, AGFG2, SNX8, SLC4A10, MECR, WDPCP, NME9, CERS2, PLEK2, ZNF665, FGF10, NARS2, CEP41, H2AC14, AKAP6, POC1B, SGIP1, AKT3, H2BC15, CAMSAP2, JAM2, NEIL2, NDUFAF2, CPA5, C14orf39, SELPLG, SP6, PGM2L1, HLA-B, NPLOC4, SYNJ1, NIT2, SPPL2A, REEP5, LAMC2, SESTD1, GSDME, FAM177A1, BCL9, NSD1, INSYN1, RFX3, MICB, ZFP64, ZSCAN2, CEACAM19, KCNN3, NT5DC3, ORC4, RBM4B, SYN2, HLA-DPA1, RABGAP1, ITGA8, MCCC1, RASSF1, SREBF1, GGT7, TYK2, AGBL2, RNF115, CD40, CCDC134, SIGLEC15, PLAA, NLRP2, ZNF879, FBLN1, WIPI1, TOP6BL, MCM9, OSTM1, PIGO, ARHGEF28, STX6, ITPKB, ARHGEF12, HTRA1, PRPF40A, MTMR12, RNF6, PAK6, ZCCHC17, SQSTM1, FAM222B, CHCHD3, SCFD1, ZFYVE9, NUAK1, BAIAP2, ANO6, RALGPS1, RAI1, TGFBR1, GRIA1, NMT1, SPATA7, ALG8, NR5A2, OSBPL1A, TNFAIP3, TEAD3, M1AP, PHIP, SDK2, KLHDC8B, TMEFF2, SRPK2, HLA-DRA, REPS1, KAT8, GPR65, LRRC3C, ASCC3, MAP2K5, STAG1, COL21A1, GLT8D1, CDH7, GCFC2, ITPR3, ZBTB7B, ETF1, PCLO, SHC4, WDR90, PPP1R10, PPP1R42, TRAF3, LZTR1, ARFGAP2, SFI1, C11orf21, CLIC5, TPM1, KMT5A, ARMS2, NIPSNAP2, VPS13C, CCDC122, ADTRP, PKD1L2, FES, TMEM64, ANKRD10, KDM3B, KMT2A, RHBDL3, NPHP1, INIP, MPC2, USP53, SCN1A, DPY19L3, PROX2, MTA3, KCNS1, PTPRK, CCDC88B, GABBR1, PC, FYCO1, QSOX2, PCDH7, GNAL, DMRT1, RPS3, BIN3, AMBRA1, GRIN2B, PI4K2B, PML, EPHX2, COL11A1, VWC2L, ADAM17, CDC25B, CALCOCO1, CUL3, DGKZ, DCC, RARRES2, SGO1, INAVA, CLSTN3, KIF6, CNNM2, APTX, WDFY4, TCEANC2, CLTA, CLCN3, MCUB, TRPM6, ARB2A, SPECC1, TRPT1, MAP2K1, USP35, SYNPO2, SPINDOC, LRP4, HYKK, HIP1R, TTYH3, COL28A1, PLCG1, LIMK2, MEGF10, ZMYND8, PHRF1, ZSCAN9, SNCA, PTGIS, ADAM19, MCPH1, MAN1A2, EPB41, BEND4, F2, PLCH1, OLFML3, WASHC5, KDM1B, PRRC2A, TYR, KCNE3, HEG1, DNMT3B, ACTN3, ZCWPW1, ATG5

Column: 13059_2026_4176_MOESM2_ESM.xlsx-S5_RBP_occupancy-Unnamed_1
Genes (73): SRSF9, HNRNPDL, RBM6, RBM41, EIF4B, ZRANB2, DAZAP1, KHDRBS3, TARDBP, KHDRBS1, PABPC1, RBMX, G3BP2, PPRC1, RBM8A, HNRNPC, TIA1, SRSF5, YBX1, YTHDC1, ELAVL1, ZFP36, SART3, SNRNP70, RBFOX1, FXR2, SRSF2, IGF2BP2, FXR1, KHDRBS2, U2AF2, SRSF6, RBM5, SRSF3, RALY, NONO, QKI, SRSF1, FUS, HNRNPA1, ZCRB1, ELAVL2, RBMY1A1, RBM38, CPEB3, FMR1, ZC3H10, A1CF, PTBP1, PABPC5, IGF2BP1, RBM42, SNRPA, SNRPB2, HNRNPL, ELAVL3, SRSF7, MATR3, HNRNPCL1, SRSF10, ACO1, CNOT4, RBM47, MBNL1, CELF3, RBM28, IGF2BP3, RBM4, RBM45, NOVA2, SF3B4, EIF2S1, ZNF638

Column: 13059_2026_4176_MOESM2_ESM.xlsx-S7_sgRNA_Target_Seq-Supplementary_Table_7_A_list_of_target_sequences_used_for_gene_inhibition_in_Perturb-seq
Genes (53): IFNA14, FUT4, INPP4A, TAOK2, INO80E, ZBTB26, ELOVL7, STAT6, DRC3, CCDC134, TRIM51, TAS2R50, CUL3, ST3GAL4, SEL1L, SRRM2, ZDHHC24, OR4D10, SNRNP40, ST3GAL5, CHRNA6, PTK2B, HMG20A, IL31, DPH1, RAB1A, COA5, DRC1, ACVR2B, CNNM3, ZNF641, MAPT, DPH2, RBM14, C3orf62, CCDC136, ADH1C, PGAP3, DRD2, SYVN1, IL26, PRSS33, USP26, XYLB, AGBL2, ZNF490, ADH4, NSUN4, KANSL1, LGALS13, TBC1D5, ARHGAP27, PLEKHM1

Column: 13059_2026_4176_MOESM2_ESM.xlsx-S8_Perturbed_DEGs-Supplementary_Table_8_Numbers_of_differentially_expressed_genes_DEGs_after_knocking_down_each_target_gene_using_CRISPRi
Genes (7): INO80E, KANSL1, TAOK2, CUL3, SNRNP40, PLEKHM1, RBM14
